Paper: PMC5937903
Gene lists read by software from the paper's tables and supplementary files (Rummagene). Names were converted to human gene symbols, whatever the organism studied; row order is not kept.

Column: main.nxml--Gene_Symbol; mmc2.docx-3-Gene_Symbol
Caption: Among 20 plasma proteins negatively associated with log2 β-cryptoxanthin (**Table 5**)  Plasma proteins negatively associated with plasma log2 β-cryptoxanthin in 6–8 year old children of rural Nepal (n = 500).aORM1TNIP1MAN1A1HPA1BGHPRLRG1SERPINA3ORM2LRRC47CFBB2MEVI5UBE2L3COG3LBPC9ITIH4MAP3K14LYZ
Genes (31): KLF17, CLU, GPLD1, PPM1M, ANTXR2, IFRD2, APOD, IGFALS, NOL12, LYVE1, DPP4, APOA2, CNDP1, PON1, EIF2D, KLHL34, THBS4, IGFBP3, APOA1, SELENOP, PCYOX1, COMP, PIANP, GSN, LUM, RBP4, APOC3, APOC1, IL1RAP, PI16, PLTP

Column: main.nxml--HUGO_Gene_Symbol; mmc2.docx-4-HUGO_Gene_Symbol
Genes (20): B2M, ORM2, MAP3K14, LYZ, HPR, EVI5, A1BG, SERPINA3, ITIH4, LRG1, ORM1, MAN1A1, LBP, LRRC47, HP, C9, TNIP1, CFB, UBE2L3, COG3

Column: mmc2.docx-2-Gene_Symbol
Caption: Online data
Genes (11): COL5A1, PRG4, APOA1, CNDP1, IFRD2, HSPA1A, MCM2, CD14, APOC3, TNIP1, ITIH3
